Paper: PMC9718773
Gene lists read by software from the paper's tables and supplementary files (Rummagene). Names were converted to human gene symbols, whatever the organism studied; row order is not kept.

Column: 41598_2022_24371_MOESM6_ESM.xlsx-antigen_expression-target_antigen; 41598_2022_24371_MOESM5_ESM.xlsx-optimal_antibody_concentration-optimized_128plex_panel
Caption: Supplementary Information 6
Genes (92): B3GAT1 BTLA C5AR1 CCR4 CCR5 CCR6 CCR7 CD101 CD14 CD163 CD19 CD2 CD22 CD226 CD24 CD244 CD27 CD28 CD33 CD36 CD38 CD4 CD40 CD40LG CD44 CD47 CD5 CD52 CD58 CD69 CD7 CD70 CD81 CD82 CD86 CD8A CD96 CD99 CEACAM8 CLEC12A CR1 CR2 CX3CR1 CXCR3 CXCR5 DPP4 ENTPD1 FAS FCER2 FCGR1A FCRL4 FUT4 GGT1 HAVCR2 ICAM1 ICOS IL21R IL2RB IL3RA IL7R ITGA2B ITGA6 ITGB1 ITGB2 KLRB1 KLRD1 KLRG1 KLRK1 LAG3 LAIR1 LAMP1 MME NCAM1 NCR1 NCR3 NT5E PDCD1 PECAM1 PTPRC PVR SELL SELP SIGLEC7 SLAMF1 SLAMF7 THBD TIGIT TNFRSF13B TNFRSF13C TNFRSF8 TNFRSF9 TNFSF11

Column: 41598_2022_24371_MOESM5_ESM.xlsx-optimal_antibody_concentration-192plex_panel
Caption: Supplementary Information 5
Genes (138): B3GAT1 BTLA C5AR1 CCR3 CCR4 CCR5 CCR6 CCR7 CD101 CD14 CD163 CD19 CD2 CD207 CD209 CD22 CD226 CD24 CD244 CD27 CD274 CD28 CD33 CD34 CD36 CD38 CD4 CD40 CD40LG CD44 CD47 CD5 CD52 CD58 CD69 CD7 CD70 CD80 CD81 CD82 CD83 CD86 CD8A CD96 CD99 CDH1 CDH5 CEACAM8 CLEC12A CLEC4C CLEC9A CR1 CR2 CRLF2 CTLA4 CX3CR1 CXCR3 CXCR4 CXCR5 DPP4 ENTPD1 FAS FASLG FCER2 FCGR1A FCRL4 FCRL5 FUT4 GGT1 HAVCR2 ICAM1 ICOS ICOSLG IL21R IL2RB IL3RA IL4R IL7R ITGA2B ITGA6 ITGAE ITGB1 ITGB2 KDR KIT KLRB1 KLRD1 KLRG1 KLRK1 LAG3 LAIR1 LAMP1 LOX MCAM MET MME MRC1 MSR1 NCAM1 NCR1 NCR2 NCR3 NECTIN2 NLRP2 NRP1 NT5E PDCD1 PDCD1LG2 PECAM1 PROM1 PTGDR2 PTPRC PVR SDC1 SELL SELP SIGLEC1 SIGLEC7 SLAMF1 SLAMF7 TFRC THBD THY1 TIGIT TNFRSF13B TNFRSF13C TNFRSF17 TNFRSF18 TNFRSF25 TNFRSF8 TNFRSF9 TNFSF11 TNFSF13B TNFSF14 TNFSF4 TNFSF9 VCAM1 XCR1
